Gene lists read by software from the paper's tables and supplementary files (Rummagene). Names were converted to human gene symbols, whatever the organism studied; row order is not kept.

Genes (6): ADCY9, TBX21, STIP1, CYP3A4, TBXT, GLCCI1
Column: pgpm-8-009.nxml--Drug_class
Caption: these pathways and have identified genetic loci associated with therapeutic responsiveness in asthma (Tables 1–**3**)  Pharmacogenetic candidate genes for β2-adrenergic receptor response in asthmaShort-acting beta agonists (albuterol)ADCY9ADRB2ARG1ARG2NOS3THRBSLC24A4SLC22A15SPATS2LLong-acting beta agonists (salmeterol and formoterol)

Genes (9): SPATS2L, ARG1, ADRB2, ADCY9, ARG2, SLC24A4, SLC22A15, NOS3, THRB
Column: pgpm-8-009.nxml--β

Paper: PMC4325626
